Gene lists read by software from the paper's tables and supplementary files (Rummagene). Names were converted to human gene symbols, whatever the organism studied; row order is not kept.

Genes (237): ABAT ABCC1 ABL1 ACE2 ACHE ADA ADH1B ADK ADORA1 ADORA2A ADORA2B ADRA1A ADRA1B ADRA1D ADRA2A ADRA2B ADRA2C ADRB1 ADRB2 AKR1D1 AMY2A ANO1 ANXA1 APEX1 AR ATIC ATP1A1 ATP2C1 ATP4B ATP6V1B2 AVPR1A AVPR2 BCHE BCL2 BCR CA1 CA2 CACNA1B CACNA1C CACNA1D CACNA1G CACNA1H CACNA2D1 CACNA2D2 CACNB1 CACNB2 CALY CCL2 CDK6 CES1 CHRM1 CHRM2 CHRM3 CHRM4 CHRNA2 CHRNA3 CHRNA7 CKMT1A CNR1 CPT2 CYP11A1 CYSLTR2 DBH DNMT1 DRD1 DRD2 DRD3 DRD4 DRD5 EDNRB ERBB2 ESR1 ESR2 ESRRG F10 F2 FADS2 FCER1A FGF1 FGF2 FKBP1A FLT1 GAA GABBR2 GABRA1 GABRA2 GABRB1 GABRB3 GABRG2 GGPS1 GLRA1 GNRHR GRIA1 GRIN1 GRIN2A GRIN2B GRIN3A GRIN3B GSR HBA1 HBB HCAR2 HCRTR2 HDAC2 HRH1 HRH2 HRH3 HSD3B1 HSD3B2 HTR1B HTR1D HTR2A HTR2B HTR2C HTR3A HTR7 ICAM1 IDE IFNG IKBKB IMPDH2 ITGB3 JAK2 KCNA2 KCNA5 KCNE1 KCNH2 KCNJ1 KCNJ11 KCNJ8 KCNK2 KCNK9 KCNMA1 KCNN4 KDR KIT LDHA LIPF MAOA MAOB MAP1A MAP2 MAP2K2 MET MMP2 MMUT MTNR1A MTNR1B MTTP NFKB1 NISCH NOS1 NOS3 NPC1L1 NPR2 NR1I2 NR3C1 NR3C2 NTSR2 OPRD1 OPRK1 OPRM1 PARP2 PDE4A PDE4B PIK3CD PLA2G2A PLA2G6 PLAT POLA1 POLB PPARD PPARG PPP3R2 PROS1 PSMB1 PSMB8 PTGER1 PTGER2 PTGIR PTGIS PTGS1 PTGS2 RAF1 RARA RARB RPL3 RRM1 RRM2 RXRA RXRB RXRG RYR2 SCN1A SCN2A SCN4A SCN5A SCN9A SCNN1A SCNN1B SDHD SERPIND1 SIGMAR1 SIRT5 SLC12A1 SLC12A2 SLC18A2 SLC22A11 SLC25A5 SLC6A2 SLC6A3 SLC6A4 SLC6A8 SLC7A11 SMOX SRC SRD5A1 SSTR5 TBXAS1 THRB TKT TLR7 TNF TNFSF11 TOP1MT TOP2A TPH1 TRPA1 TSPO TUBA4A TUBB TUBB1 TUBB4B TXNRD1 TYMS VEGFA VKORC1
Column: Supp_Data2.xlsx-smallMolOnly-geneName2
Caption: in Appendix Figure A1. Example “target-action” pairings are listed in Appendix Table A2. Furthermore, **Supplementary Data S2**  Supplemental data

Genes (157): ABCC8 ADH1C ADORA2A ADORA2B ADORA3 ADRA1A ADRA1B ADRA1D ADRA2A ADRA2B ADRA2C ADRB1 ADRB2 ADRB3 ALOX5 AR AVPR1B BGLAP BLVRB CA2 CA4 CACNA1B CACNA1C CACNA1D CACNA1F CACNA1I CACNA2D2 CACNB2 CARTPT CHRM1 CHRM2 CHRM3 CHRM4 CHRM5 CHRNA1 CHRNA10 CHRNA2 CHRNB2 CHRNB4 CKB CKM DHFR DRD1 DRD2 DRD3 DRD4 DRD5 EGF EPHA2 ERBB4 ESR1 ESR2 F12 FASN FGF2 FLT4 FSHR FTH1 GAA GABRA1 GABRA3 GABRA4 GABRA5 GABRB1 GANAB GLRA1 GRIA1 GRIK1 GRIN2A GRIN2B GRIN3A GRIN3B GRM5 HDAC3 HMMR HRH1 HRH3 HTR1A HTR1F HTR2A HTR2B HTR2C HTR3A HTR7 JAK3 JUN KCNA1 KCNA3 KCND3 KCNH2 KCNJ11 KCNJ12 KCNJ8 KCNMA1 KIT LDHB MAP4 MMP3 MTNR1B NFKB1 NOS2 NR3C2 OCA2 OPRD1 OPRK1 OPRM1 P2RY12 PARP3 PDE4B PDE4C PDE5A PDGFRA PGR PLA2G4A PLG PPARG PRLR PSMB1 PTGER3 PTGIS PTGS1 PTGS2 QPRT RARB RARG RET RRM2B RXRA RXRG SCN3A SCN5A SCNN1B SCNN1G SIGMAR1 SLC12A1 SLC12A4 SLC18A2 SLC22A12 SLC22A8 SLC25A6 SLC6A2 SLC6A3 SLC6A4 SLCO2B1 SRD5A2 SSTR2 TFPI TH TKT TLR9 TNNC2 TOP2A TOP2B TRPV3 TUBB TUBD1 VKORC1L1
Column: Supp_Data2.xlsx-smallMolOnly-geneName3
Caption: in Appendix Figure A1. Example “target-action” pairings are listed in Appendix Table A2. Furthermore, **Supplementary Data S2**  Supplemental data

Genes (100): ADORA1 ADRA1A ADRA1B ADRA2A ADRA2B ADRA2C ADRB2 ALOX5 ATP2C1 BCHE CA12 CA2 CA4 CA7 CACNA1D CACNA1F CACNA1H CACNA1S CACNA2D1 CACNG1 CAT CCND1 CHRM1 CHRM3 CHRM4 CHRM5 CKMT1A CKMT2 DCK DRD3 ESR2 FASN FGFR1 FTL GABRA1 GABRA4 GABRA5 GABRG1 GABRG2 GANC GART GLRA2 GNRHR GRIA1 GRIN1 GRIN2C GRIN3A HDAC2 HDAC6 HTR1A HTR1B HTR2A HTR2B HTR2C HTR6 KCNA1 KCNA4 KDR KIT LCK MAOA MAP2 MAPT MMP7 NNMT OPRD1 PDE10A PDE4A PDE4B PDE4D PDGFRA PDGFRB PLCL1 PPARD PPARG PRSS1 PSMB9 PTGER4 RARB RARG RXRB RXRG SCN4A SCN5A SCNN1D SI SIGMAR1 SLC12A2 SLC12A5 SLC18A2 SLC6A2 SLC6A3 SLC6A4 TAAR1 TKT TNNC1 TOP1 TPH1 TUBG1 TYR
Column: Supp_Data2.xlsx-smallMolOnly-geneName4
Caption: in Appendix Figure A1. Example “target-action” pairings are listed in Appendix Table A2. Furthermore, **Supplementary Data S2**  Supplemental data

Genes (69): ACHE ADORA1 ADORA2A ADRA1A ADRA1B ADRA2A ADRA2B ADRA2C ASIC1 ATP2C1 CA14 CA4 CACNA1D CACNA1F CACNA1S CACNA2D2 CACNB1 CHRM2 CHRM3 CHRM4 CHRM5 CKMT2 DRD4 FFAR1 FGFR2 FLT3 FLT4 GABRA1 GABRA5 GABRA6 GABRB1 GABRD GABRG1 GRIA1 GRIN2B HDAC2 HRH1 HTR1A HTR2A HTR2B HTR2C HTR7 IL1B KCNA1 KCNA5 KCNJ1 KLK1 MAOA MAOB MAPK3 MAPT MMP8 PDE5A PDGFRA PDGFRB POLA1 PSMB2 RARG RXRB RXRG SCN5A SLC12A3 SLC18A1 SLC18A2 SLC6A2 SLC6A4 SLC6A8 TUBE1 YES1
Column: Supp_Data2.xlsx-smallMolOnly-geneName5
Caption: in Appendix Figure A1. Example “target-action” pairings are listed in Appendix Table A2. Furthermore, **Supplementary Data S2**  Supplemental data

Genes (47): ADORA2A ADRA1B ADRA1D ADRA2B ADRA2C CA3 CACNA1B CACNA1D CACNA1G CACNA1I CACNA1S CACNB2 CHRM3 CKB FGFR1 FGFR3 FLT3 GABRA1 GABRA3 GABRA6 GABRB1 GABRB2 GABRE GABRG2 GAMT HRH1 HTR2B HTR2C KCNA6 KCNQ2 KIT MAOA MAPK1 MMP9 PDE4A PDGFRB POLE PSMB10 RARG RXRG SCN9A SLC18A1 SLC18A2 SLC6A2 SLC6A3 SLC8A1 TAAR1
Column: Supp_Data2.xlsx-smallMolOnly-geneName6
Caption: in Appendix Figure A1. Example “target-action” pairings are listed in Appendix Table A2. Furthermore, **Supplementary Data S2**  Supplemental data

Genes (29): ADRA2A ADRB1 ASIC3 CA7 CACNA1H CACNA1S CACNB3 CHRM4 CSF1R DBH FGFR1 FGFR2 FGFR4 GABRA1 GABRB1 GABRB3 GABRG3 HRH1 HTR2C KCNA7 KCNQ3 KIT MAOA MAOB MMP10 PDE3A PDE7A POLE2 SCN11A
Column: Supp_Data2.xlsx-smallMolOnly-geneName7
Caption: in Appendix Figure A1. Example “target-action” pairings are listed in Appendix Table A2. Furthermore, **Supplementary Data S2**  Supplemental data

Genes (22): ADRA2B ADRB1 ADRB2 CACNA1I CACNB1 CACNB4 CHRM1 CHRM5 FGFR1 FGFR2 FGFR3 GABRB1 GABRB2 GABRG1 HDAC2 KCNA10 MAOB MMP11 PDE7B PDGFRA POLE3 SCN1B
Column: Supp_Data2.xlsx-smallMolOnly-geneName8
Caption: in Appendix Figure A1. Example “target-action” pairings are listed in Appendix Table A2. Furthermore, **Supplementary Data S2**  Supplemental data

Genes (16): ADRA2A ADRA2C ADRB2 ADRB3 CACNB2 CHRM2 GABRA6 GABRB2 GABRB3 GABRG2 KCNB1 MMP12 POLE4 RET SCN2B TEK
Column: Supp_Data2.xlsx-smallMolOnly-geneName9
Caption: in Appendix Figure A1. Example “target-action” pairings are listed in Appendix Table A2. Furthermore, **Supplementary Data S2**  Supplemental data

Genes (16): ADRA1A ADRB3 CACNB3 CHRM3 DDR2 FLT1 GABRB3 GABRD GABRG1 GABRG3 KCNB2 KIT MAOA MMP13 PNP SCN3B
Column: Supp_Data2.xlsx-smallMolOnly-geneName10
Caption: in Appendix Figure A1. Example “target-action” pairings are listed in Appendix Table A2. Furthermore, **Supplementary Data S2**  Supplemental data

Genes (12): CACNB4 CHRM4 GABRD GABRE GABRG2 KCNC1 MAOB MMP14 NTRK1 SCN4B SLC6A2 SLC6A4
Column: Supp_Data2.xlsx-smallMolOnly-geneName11
Caption: in Appendix Figure A1. Example “target-action” pairings are listed in Appendix Table A2. Furthermore, **Supplementary Data S2**  Supplemental data

Genes (10): CACNA1G CHRM5 EPHA2 GABRE GABRG3 GABRP KCNC2 MMP15 SLC18A2 SLC6A4
Column: Supp_Data2.xlsx-smallMolOnly-geneName12; Supp_Data2.xlsx-rawData-geneName12
Caption: in Appendix Figure A1. Example “target-action” pairings are listed in Appendix Table A2. Furthermore, **Supplementary Data S2**  Supplemental data

Genes (9): CACNA1H GABRD GABRP GABRR1 HTR1A KCNC3 MMP16 RAF1 SLC18A1
Column: Supp_Data2.xlsx-smallMolOnly-geneName13; Supp_Data2.xlsx-rawData-geneName13
Caption: in Appendix Figure A1. Example “target-action” pairings are listed in Appendix Table A2. Furthermore, **Supplementary Data S2**  Supplemental data

Genes (381): ABCA1 ABCB1 ABCC2 ABCC8 ABCC9 ABL1 ACAA1 ACE ACHE ADA ADH1A ADORA1 ADORA2A ADRA1A ADRA2A ADRA2B ADRA2C ADRB1 ADRB2 ADRB3 AGTR1 AKR1C2 ALAD ALDH2 ALK ALOX5 ALPG AOC3 APP AR ATP1A1 ATP4A ATP6V1A ATP6V1C1 AVPR1A AVPR2 BACE1 BCHE BCL2 BCR BDKRB2 BRAF BTK C1R C5 CA1 CA2 CACNA1A CACNA1C CACNA1G CACNA1I CACNA1S CACNA2D1 CACNG1 CALCR CAMLG CASR CCKAR CCKBR CCR5 CD19 CD2 CD22 CD274 CD33 CD3D CD44 CD52 CD80 CDK4 CFTR CHD1 CHRM1 CHRM2 CHRM3 CHRM4 CHRNA10 CHRNA2 CHRNA3 CHRNA4 CKM CLCN2 CNR1 CNR2 COMT CPS1 CPT1A CRBN CRHR1 CSF2RA CSF3R CTLA4 CXCR4 CYP11B1 CYP17A1 CYP19A1 CYP51A1 CYSLTR1 DDC DHFR DHODH DNMT1 DPEP1 DPP4 DRD1 DRD2 DRD3 DRD5 EDNRA EGFR ELANE EPOR ERBB2 ESR1 F10 F2 F2R F3 F5 F8 FADS1 FCER1A FCER1G FCGR1A FDPS FGA FGF2 FGFR2 FKBP1A FLT1 FN1 FOLH1 FOLR1 FSHR FTL FXYD2 GABBR1 GABRA1 GABRA2 GABRB1 GABRB2 GABRB3 GABRR1 GAMT GCGR GGCX GHR GHRHR GLP1R GLP2R GLRA3 GNRHR GRIA1 GRIN1 GRIN2B GRIN2D GRIN3A GSS GUCY1A2 GUCY2C HBA1 HBB HCAR3 HCRTR1 HDAC1 HDAC9 HMGCR HPD HPN HPRT1 HRH1 HRH2 HSD17B1 HSD3B1 HSP90AA1 HTR1A HTR1B HTR1D HTR2A HTR2B HTR2C HTR3A HTR4 HTR6 IDH2 IFNAR1 IFNAR2 IFNGR1 IGF1R IKBKB IL11RA IL12B IL17A IL1B IL1R1 IL23A IL2RA IL2RB IL4R IL5 IL6 IL6R IMPDH1 INSR ITGA2B ITGA4 ITGAL ITGB3 JAK1 KCNA1 KCNH2 KCNJ1 KCNJ11 KCNJ8 KCNK3 KCNMA1 KCNQ1 KDR KEAP1 KLKB1 KRAS LEPR LHCGR LPL M6PR MAOA MAOB MAP2 MAP2K1 MC2R MET METAP2 MGAM MME MMP1 MMP9 MPL MR1 MS4A1 MT-CYB MTNR1A MTOR MTR MTTP NOXO1 NPR1 NR1H4 NR3C1 NR3C2 OCA2 ODC1 OPRD1 OPRK1 OPRM1 OXTR P2RX4 P2RY12 P2RY2 PAH PARP1 PCSK9 PDCD1 PDE10A PDE1A PDE3A PDE4A PDE4B PDE4D PDE5A PDGFRA PDGFRB PDK1 PDXK PGR PIK3CA PLA2G1B PLG PNLIP POLA1 PPARA PPARD PPARG PRDX5 PRKAA1 PRKAB1 PRKCA PROC PSMB5 PTAFR PTGER1 PTGER2 PTGER3 PTGFR PTGIR PTGS1 PTGS2 PTH1R PTH2R RARA RARG REN RFK RHD RRM1 RRM2 RXRA RXRB RYR1 S1PR1 S1PR5 SCN10A SCN1A SCN5A SCNN1A SCNN1G SCTR SERPINC1 SERPIND1 SHMT1 SIGMAR1 SLAMF7 SLC12A1 SLC12A3 SLC18A2 SLC22A12 SLC22A6 SLC25A4 SLC52A2 SLC5A2 SLC6A1 SLC6A2 SLC6A3 SLC6A4 SMN2 SMO SMS SNAP25 SOAT1 SQLE SRD5A2 SSTR1 SSTR2 SV2A TACR1 TBXA2R TH THRA TKT TLR2 TLR7 TNF TNFRSF8 TNFSF11 TNFSF13B TNNC1 TOP1 TOP2A TPH2 TPK1 TPMT TPO TRHR TRPM8 TRPV1 TSHR TSPO TUBA1A TUBA4A TUBB TUBB1 TUBB3 TYMP TYMS TYR UGCG VAMP2 VDR VEGFA VKORC1 XDH XIAP
Column: Supp_Data2.xlsx-rawData-geneName1
Caption: in Appendix Figure A1. Example “target-action” pairings are listed in Appendix Table A2. Furthermore, **Supplementary Data S2**  Supplemental data

Genes (267): ABAT ABCC1 ABL1 ACE2 ACHE ADA ADH1B ADK ADORA1 ADORA2A ADORA2B ADRA1A ADRA1B ADRA1D ADRA2A ADRA2B ADRA2C ADRB1 ADRB2 AKR1D1 AMY2A ANO1 ANXA1 APEX1 AR ATIC ATP1A1 ATP2C1 ATP4B ATP6V1B2 AVPR1A AVPR2 BCHE BCL2 BCR C1S CA1 CA2 CACNA1B CACNA1C CACNA1D CACNA1G CACNA1H CACNA2D1 CACNA2D2 CACNB1 CACNB2 CALY CCL2 CD3D CD3E CD80 CD86 CDK6 CES1 CHRM1 CHRM2 CHRM3 CHRM4 CHRNA2 CHRNA3 CHRNA7 CKMT1A CNR1 CPT2 CYP11A1 CYSLTR2 DBH DNMT1 DRD1 DRD2 DRD3 DRD4 DRD5 EDNRB ERBB2 ESR1 ESR2 ESRRG F10 F11 F2 F5 F9 FADS2 FCER1A FGA FGB FGF1 FGF2 FKBP1A FLT1 FSHR GAA GABBR2 GABRA1 GABRA2 GABRB1 GABRB3 GABRG2 GGPS1 GLRA1 GNRHR GRIA1 GRIN1 GRIN2A GRIN2B GRIN3A GRIN3B GSR HBA1 HBB HCAR2 HCRTR2 HDAC2 HRH1 HRH2 HRH3 HSD3B1 HSD3B2 HTR1B HTR1D HTR2A HTR2B HTR2C HTR3A HTR7 ICAM1 IDE IFNAR1 IFNAR2 IFNG IFNGR2 IKBKB IL12B IL2RA IL2RB IL3RA IMPDH2 ITGA2B ITGAL ITGB3 ITGB7 JAK2 KCNA2 KCNA5 KCNE1 KCNH2 KCNJ1 KCNJ11 KCNJ8 KCNK2 KCNK9 KCNMA1 KCNN4 KDR KIT LDHA LHCGR LIPF MAOA MAOB MAP1A MAP2 MAP2K2 MET MMP2 MMUT MS4A2 MTNR1A MTNR1B MTTP NFKB1 NISCH NOS1 NOS3 NPC1L1 NPR2 NR1I2 NR3C1 NR3C2 NTSR2 OPRD1 OPRK1 OPRM1 PARP2 PDE4A PDE4B PGF PIK3CD PLA2G2A PLA2G6 PLAT PLAUR PLIN3 POLA1 POLB PPARD PPARG PPP3R2 PRLR PROS1 PSMB1 PSMB8 PTGER1 PTGER2 PTGIR PTGIS PTGS1 PTGS2 RAF1 RAMP1 RARA RARB RPL3 RRM1 RRM2 RXRA RXRB RXRG RYR2 SCN1A SCN2A SCN4A SCN5A SCN9A SCNN1A SCNN1B SDHD SERPINC1 SERPIND1 SIGMAR1 SIRT5 SLC12A1 SLC12A2 SLC18A2 SLC22A11 SLC25A5 SLC6A2 SLC6A3 SLC6A4 SLC6A8 SLC7A11 SMOX SRC SRD5A1 SSTR5 TBXAS1 THRB TKT TLR7 TNF TNFSF11 TOP1MT TOP2A TPH1 TRPA1 TSPO TUBA4A TUBB TUBB1 TUBB4B TXNRD1 TYMS VAMP1 VEGFA VKORC1
Column: Supp_Data2.xlsx-rawData-geneName2
Caption: in Appendix Figure A1. Example “target-action” pairings are listed in Appendix Table A2. Furthermore, **Supplementary Data S2**  Supplemental data

Genes (173): ABCC8 ADH1C ADORA2A ADORA2B ADORA3 ADRA1A ADRA1B ADRA1D ADRA2A ADRA2B ADRA2C ADRB1 ADRB2 ADRB3 ALOX5 AR AVPR1B BGLAP BLVRB CA2 CA4 CACNA1B CACNA1C CACNA1D CACNA1F CACNA1I CACNA2D2 CACNB2 CARTPT CD3G CD86 CHRM1 CHRM2 CHRM3 CHRM4 CHRM5 CHRNA1 CHRNA10 CHRNA2 CHRNB2 CHRNB4 CKB CKM CSF2RB DHFR DRD1 DRD2 DRD3 DRD4 DRD5 EGF EPHA2 ERBB4 ESR1 ESR2 F12 F13A1 F7 F9 FASN FCGR2A FGA FGF2 FLT4 FSHR FTH1 GAA GABRA1 GABRA3 GABRA4 GABRA5 GABRB1 GANAB GLRA1 GRIA1 GRIK1 GRIN2A GRIN2B GRIN3A GRIN3B GRM5 HDAC3 HMMR HRH1 HRH3 HTR1A HTR1F HTR2A HTR2B HTR2C HTR3A HTR7 IL2RG JAK3 JUN KCNA1 KCNA3 KCND3 KCNH2 KCNJ11 KCNJ12 KCNJ8 KCNMA1 KIT KLKB1 LDHB MAP4 MMP3 MTNR1B NFKB1 NOS2 NR3C2 OCA2 OPRD1 OPRK1 OPRM1 P2RY12 PARP3 PDE4B PDE4C PDE5A PDGFRA PGR PLA2G4A PLAU PLG PPARG PRLR PROC PSMB1 PTGER3 PTGIS PTGS1 PTGS2 QPRT RAMP2 RARB RARG RET RRM2B RXRA RXRG SCN3A SCN5A SCNN1B SCNN1G SIGMAR1 SLC12A1 SLC12A4 SLC18A2 SLC22A12 SLC22A8 SLC25A6 SLC6A2 SLC6A3 SLC6A4 SLCO2B1 SRD5A2 SSTR2 SYT2 TFPI TH TKT TLR9 TNNC2 TOP2A TOP2B TRPV3 TUBB TUBD1 VEGFB VKORC1L1 VWF
Column: Supp_Data2.xlsx-rawData-geneName3
Caption: in Appendix Figure A1. Example “target-action” pairings are listed in Appendix Table A2. Furthermore, **Supplementary Data S2**  Supplemental data

Genes (108): ADORA1 ADRA1A ADRA1B ADRA2A ADRA2B ADRA2C ADRB2 ALOX5 ATP2C1 BCHE CA12 CA2 CA4 CA7 CACNA1D CACNA1F CACNA1H CACNA1S CACNA2D1 CACNG1 CAT CCND1 CD247 CHRM1 CHRM3 CHRM4 CHRM5 CKMT1A CKMT2 CPB2 DCK DRD3 ESR2 F12 F8 FASN FCGR2B FGB FGFR1 FTL GABRA1 GABRA4 GABRA5 GABRG1 GABRG2 GANC GART GLRA2 GNRHR GRIA1 GRIN1 GRIN2C GRIN3A HDAC2 HDAC6 HTR1A HTR1B HTR2A HTR2B HTR2C HTR6 KCNA1 KCNA4 KDR KIT LCK MAOA MAP2 MAPT MMP7 NNMT OPRD1 PDE10A PDE4A PDE4B PDE4D PDGFRA PDGFRB PLAT PLCL1 PPARD PPARG PRSS1 PSMB9 PTGER4 RAMP3 RARB RARG RXRB RXRG SCN4A SCN5A SCNN1D SI SIGMAR1 SLC12A2 SLC12A5 SLC18A2 SLC6A2 SLC6A3 SLC6A4 TAAR1 TKT TNNC1 TOP1 TPH1 TUBG1 TYR
Column: Supp_Data2.xlsx-rawData-geneName4
Caption: in Appendix Figure A1. Example “target-action” pairings are listed in Appendix Table A2. Furthermore, **Supplementary Data S2**  Supplemental data

Genes (75): ACHE ADORA1 ADORA2A ADRA1A ADRA1B ADRA2A ADRA2B ADRA2C ASIC1 ATP2C1 CA14 CA4 CACNA1D CACNA1F CACNA1S CACNA2D2 CACNB1 CD4 CHRM2 CHRM3 CHRM4 CHRM5 CKMT2 DRD4 F11 F13A1 F2 FCGR2C FFAR1 FGFR2 FLT3 FLT4 GABRA1 GABRA5 GABRA6 GABRB1 GABRD GABRG1 GRIA1 GRIN2B HDAC2 HRH1 HTR1A HTR2A HTR2B HTR2C HTR7 IL1B KCNA1 KCNA5 KCNJ1 KLK1 MAOA MAOB MAPK3 MAPT MMP8 PDE5A PDGFRA PDGFRB POLA1 PSMB2 RARG RXRB RXRG SCN5A SERPINE1 SLC12A3 SLC18A1 SLC18A2 SLC6A2 SLC6A4 SLC6A8 TUBE1 YES1
Column: Supp_Data2.xlsx-rawData-geneName5
Caption: in Appendix Figure A1. Example “target-action” pairings are listed in Appendix Table A2. Furthermore, **Supplementary Data S2**  Supplemental data

Genes (53): ADORA2A ADRA1B ADRA1D ADRA2B ADRA2C CA3 CACNA1B CACNA1D CACNA1G CACNA1I CACNA1S CACNB2 CHRM3 CKB F11 F5 FCGR3A FGFR1 FGFR3 FLT3 GABRA1 GABRA3 GABRA6 GABRB1 GABRB2 GABRE GABRG2 GAMT HRH1 HTR2B HTR2C ITGB1 KCNA6 KCNQ2 KIT MAOA MAPK1 MMP9 PDE4A PDGFRB PLAT POLE PSMB10 RARG RXRG SCN9A SERPINB2 SLC18A1 SLC18A2 SLC6A2 SLC6A3 SLC8A1 TAAR1
Column: Supp_Data2.xlsx-rawData-geneName6
Caption: in Appendix Figure A1. Example “target-action” pairings are listed in Appendix Table A2. Furthermore, **Supplementary Data S2**  Supplemental data

Genes (33): ADRA2A ADRB1 ASIC3 CA7 CACNA1H CACNA1S CACNB3 CHRM4 CSF1R DBH F8 FCGR3B FGFR1 FGFR2 FGFR4 GABRA1 GABRB1 GABRB3 GABRG3 HRH1 HTR2C ITGAV KCNA7 KCNQ3 KIT MAOA MAOB MMP10 PDE3A PDE7A PLAT POLE2 SCN11A
Column: Supp_Data2.xlsx-rawData-geneName7
Caption: in Appendix Figure A1. Example “target-action” pairings are listed in Appendix Table A2. Furthermore, **Supplementary Data S2**  Supplemental data

Genes (25): ADRA2B ADRB1 ADRB2 C3 CACNA1I CACNB1 CACNB4 CHRM1 CHRM5 F7 FGFR1 FGFR2 FGFR3 GABRB1 GABRB2 GABRG1 HDAC2 ITGB3 KCNA10 MAOB MMP11 PDE7B PDGFRA POLE3 SCN1B
Column: Supp_Data2.xlsx-rawData-geneName8
Caption: in Appendix Figure A1. Example “target-action” pairings are listed in Appendix Table A2. Furthermore, **Supplementary Data S2**  Supplemental data

Genes (17): ADRA2A ADRA2C ADRB2 ADRB3 C4A CACNB2 CHRM2 GABRA6 GABRB2 GABRB3 GABRG2 KCNB1 MMP12 POLE4 RET SCN2B TEK
Column: Supp_Data2.xlsx-rawData-geneName9
Caption: in Appendix Figure A1. Example “target-action” pairings are listed in Appendix Table A2. Furthermore, **Supplementary Data S2**  Supplemental data

Genes (17): ADRA1A ADRB3 C4B CACNB3 CHRM3 DDR2 FLT1 GABRB3 GABRD GABRG1 GABRG3 KCNB2 KIT MAOA MMP13 PNP SCN3B
Column: Supp_Data2.xlsx-rawData-geneName10
Caption: in Appendix Figure A1. Example “target-action” pairings are listed in Appendix Table A2. Furthermore, **Supplementary Data S2**  Supplemental data

Genes (13): C5 CACNB4 CHRM4 GABRD GABRE GABRG2 KCNC1 MAOB MMP14 NTRK1 SCN4B SLC6A2 SLC6A4
Column: Supp_Data2.xlsx-rawData-geneName11
Caption: in Appendix Figure A1. Example “target-action” pairings are listed in Appendix Table A2. Furthermore, **Supplementary Data S2**  Supplemental data

Paper: PMC6921094 (part 2 of 2)
